Paper: PMC11441936
Gene lists read by software from the paper's tables and supplementary files (Rummagene). Names were converted to human gene symbols, whatever the organism studied; row order is not kept.

Column: medi-103-e39867-s001.xls-Sheet2-Glycolysis
Genes (352): AAAS, ABCB6, ACLY, ACO1, ACO2, ACSS1, ACSS2, ADH1A, ADH1B, ADH1C, ADH4, ADH5, ADH6, ADH7, ADORA2B, ADPGK, AGL, AGRN, AGXT, AGXT2, AK3, AK4, AKR1A1, ALAS1, ALAS2, ALDH1A3, ALDH1B1, ALDH2, ALDH3A1, ALDH3A2, ALDH3B1, ALDH3B2, ALDH7A1, ALDH9A1, ALDOA, ALDOB, ALDOC, ALG1, AMT, ANG, ANGPTL4, ANKZF1, AOC2, AOC3, ARPP19, ARTN, AURKA, B3GALT6, B3GAT1, B3GAT3, B3GNT3, B4GALT1, B4GALT2, B4GALT4, B4GALT7, BHMT, BIK, BPGM, BPNT1, CACNA1H, CAPN5, CASP6, CBS, CD44, CDK1, CENPA, CHDH, CHPF, CHPF2, CHST1, CHST12, CHST2, CHST4, CHST6, CITED2, CLDN3, CLDN9, CLN6, COG2, COL5A1, COPB2, CS, CTH, CXCR4, CYB5A, DAO, DCN, DDIT4, DEPDC1, DLAT, DLD, DLST, DMGDH, DPYSL4, DSC2, ECD, EFNA3, EGFR, EGLN3, ELF3, ENO1, ENO2, ENO3, ERO1A, EXT1, EXT2, FAM162A, FBP1, FBP2, FH, FKBP4, FUT8, G6PC1, G6PC2, G6PD, GAL3ST1, GALE, GALK1, GALK2, GALM, GAMT, GAPDH, GAPDHS, GATM, GCAT, GCK, GCKR, GCLC, GFPT1, GFUS, GLCE, GLDC, GLRX, GLYCTK, GMPPA, GMPPB, GNE, GNMT, GNPDA1, GNPDA2, GOT1, GOT2, GPAT3, GPC1, GPC3, GPC4, GPD1, GPI, GPR87, GUSB, GYS1, GYS2, HAX1, HDLBP, HIF1A, HK1, HK2, HK3, HMMR, HOMER1, HS2ST1, HS6ST2, HSPA5, IDH1, IDH2, IDH3A, IDH3B, IDH3G, IDUA, IER3, IGFBP3, IL13RA1, IRS2, ISG20, KDELR3, KHK, KIF20A, KIF2A, LCT, LDHA, LDHAL6A, LDHAL6B, LDHB, LDHC, LHPP, LHX9, MAOA, MAOB, MDH1, MDH2, ME1, ME2, MED24, MERTK, MET, MIF, MIOX, MPC1, MPC2, MPI, MXI1, NANP, NASP, NDC1, NDST3, NDUFV3, NOL3, NSDHL, NT5E, NUP107, NUP133, NUP153, NUP155, NUP160, NUP188, NUP205, NUP210, NUP214, NUP35, NUP37, NUP42, NUP43, NUP50, NUP54, NUP58, NUP62, NUP85, NUP88, NUP93, NUP98, OGDH, OGDHL, P4HA1, P4HA2, PAM, PAXIP1, PC, PCK1, PCK2, PDHA1, PDHA2, PDHB, PDK3, PFKFB1, PFKFB2, PFKFB3, PFKFB4, PFKL, PFKM, PFKP, PGAM1, PGAM2, PGAM4, PGK1, PGK2, PGLS, PGM1, PGM2, PGM2L1, PGP, PHGDH, PHKA2, PIPOX, PKLR, PKM, PKP2, PLOD1, PLOD2, PMM2, POLR3K, POM121, POM121C, PPARG, PPFIA4, PPIA, PPP2CA, PPP2CB, PPP2R1A, PPP2R1B, PPP2R5D, PRKAA1, PRKACA, PRKACB, PRKACG, PRPS1, PSAT1, PSMC4, PSPH, PYGB, PYGL, PYGM, QSOX1, RAE1, RANBP2, RARS1, RB1, RBCK1, RPE, RRAGD, SAP30, SARDH, SDC1, SDC2, SDC3, SDHA, SDHB, SDHC, SDHD, SDS, SEC13, SEH1L, SHMT1, SHMT2, SLC16A3, SLC25A10, SLC25A13, SLC2A1, SLC2A2, SLC2A3, SLC2A4, SLC2A5, SLC35A3, SLC37A4, SOD1, SOX9, SPAG4, SRD5A3, SRR, STC1, STC2, STMN1, SUCLA2, SUCLG1, SUCLG2, TALDO1, TFF3, TGFA, TGFBI, TKTL1, TP53, TPBG, TPI1, TPR, TPST1, TREH, TXN, UGP2, VCAN, VEGFA, VLDLR, XYLT2, ZNF292
